Paper: PMC10126118
Source: Rummagene, which extracts columns of genes from supplementary tables. Genes are given as human symbols even where the study used another organism, and not in the table's order.

Column: 41467_2023_38115_MOESM4_ESM.xlsx-Figure_3c-Unnamed_1
Genes (6): BCL3 CCND1 HIF1A MMP9 SOCS1 SOCS3
